Source: Rummagene, which extracts columns of genes from supplementary tables. Genes are given as human symbols even where the study used another organism, and not in the table's order.

Genes (9): ARG2, CD80, CD68, IL10, STIM1, MS4A4A, MRC1, IRF5, VSIG4
Column: DM2023-9226712.nxml--Cell_type
Caption: including INOS, IRF5, and ARG2 had negatively or no apparent correlations with NNMT expression (**Table 1**)  Analysis of the correlation between NNMT and gene markers of TAMs, M1 macrophages, and M2 macrophages in TIMERCorTAMCD68CD80IL10M1 macrophageIRF5ARG2M2 macrophageVSIG4MRC1MS4A4A

Paper: PMC9934984
